Gene lists read by software from the paper's tables and supplementary files (Rummagene). Names were converted to human gene symbols, whatever the organism studied; row order is not kept.

Genes (5): CACNA2D1, LRRN3, MYH2, TNR, TP53
Column: 41467_2019_13100_MOESM10_ESM.xlsx-Table_S8-Unnamed_10
Caption: by affecting genes previously implicated in key cellular processes25,34 (Supplementary Fig. 6, Supplementary Datas **8**)  Supplementary Data 8

Genes (136): AADACL3, ABCB9, ABCC9, ABHD8, ABO, ACTG1, ADAMTS12, ANKHD1, ANKRD42, ARHGAP33, ATP1A1, BCL9, BCORL1, C11orf58, CACNA2D1, CACNA2D4, CCDC185, CD101, CD163, CD28, CDC42BPG, CDH9, CDK16, CEP290, CES5A, CFB, CFH, COBL, COLGALT2, CSGALNACT1, CSMD2, CTDSP1, CYP4A11, DACH1, DAGLA, DAND5, DCHS1, DNAH5, DNMT3B, DOCK9, DSCC1, ECI1, EEIG1, EXOC4, FAT4, FCHSD1, FGFR2, GABRR1, GAL3ST2, GGT5, GHSR, GNB4, HEG1, HOXA3, IFNL3, INPP5B, ITIH1, JCAD, KCNC3, KCNK10, KCNMA1, KIF1A, KIF2B, KIT, KMT5B, LAMC3, LRP3, LRRN3, LTBP2, MAMDC4, MLH3, MSH3, MSH4, MYBPC1, MYH2, MYOF, NACA, NDN, NDUFA2, NF1, NFE2, NFE2L2, NLRP10, NPR1, NYAP2, OR51I2, OR52D1, OR56B1, PAPPA2, PDE7B, PER1, PGAP2, PPP1R17, PRDM12, PRPF3, PTGFR, PTPN11, RAN, RAPGEFL1, RIMKLB, RPS6KA4, SBNO2, SCFD1, SENP5, SERPINA1, SFRP2, SIT1, SLC5A6, SMO, SNRNP200, SNX25, SORCS1, SOX3, SP100, SPATA19, SRPK2, SRXN1, STARD9, SYNE1, TLR3, TMEM120B, TMEM62, TNR, TNXB, TP53, TRMU, TTLL10, TTN, UBE2F, ULK4, UTP14A, VPS54, WDFY4, WDR89, ZAP70, ZFHX3
Column: 41467_2019_13100_MOESM5_ESM.xlsx-Table_S3-Unnamed_12
Caption: We observed an average of 1**3**  Supplementary Data 3

Paper: PMC6882784
